Paper: PMC8709738
Gene lists read by software from the paper's tables and supplementary files (Rummagene). Names were converted to human gene symbols, whatever the organism studied; row order is not kept.

Column: jib-18-20210031-s001.docx-0-Gene_Symbol
Caption: Click here for additional data file
Genes (242): ADAM10, ADAM17, ADAM9, ADGRB1, ADGRB2, ADGRB3, AKT1, ANGPT2, ANKFY1, APC, APH1A, APH1B, ARHGEF7, ARID4A, ASAP3, ASPM, ATAD2B, ATRX, ATXN1, AURKA, AXIN2, BACE1, BAX, BCHE, BCL2L12, BMP4, BRAF, BRCA2, BRSK2, BUB1, BUB1B, CAP1, CAP2, CAPN2, CARMIL1, CCND1, CCP110, CD274, CDK13, CDK6, CDKN2A, CEP20, CERS1, CHEK2, CHKA, CHSY1, CNTNAP3, COQ8A, CPEB4, CSF3, CST9, CTLA4, CTNNB1, CTSB, DAAM2, DAXX, DCC, DEDD2, DKK3, DLC1, DMBT1, DUSP26, DYRK1A, DYRK1B, EGFR, EMC10, ENAH, ENO1, ENO2, EP300, EPAS1, EPHB4, ERBB2, EVA1A, FABP7, FAM111A, FAT1, FGFR1, FGFR3, FLCN, FOCAD, FOXN3, GABPA, GJC2, GLDC, GLI3, GLIPR1, GOPC, GPC3, H3-3A, H3C2, HGF, HIGD1A, HLA-G, HMGB4, HMGCLL1, HNRNPA2B1, HNRNPL, ICAM1, ID2, IDH1, IDH2, IL12A, IL12B, IL31RA, ING4, IQSEC1, IQSEC3, KDM5A, KDR, KLHDC8A, KLHL2, KMT2B, KRAS, LGI1, LIN54, LIN9, LRRC4, LRRN2, MAD1L1, MAF1, MAGED4, MBP, MCC, MGMT, MIIP, MLH1, MLH3, MLLT10, MMP25, MSH2, MSH6, MSI1, MTERF2, MTOR, MXI1, MYBL2, MYEF2, NBEAL1, NDRG4, NDUFAF2, NEO1, NF1, NFKBIA, NIPSNAP2, NLGN3, NR1D1, NR1D2, NRAS, NTRK2, NUDT21, OGA, OLIG2, OSMR, OSTC, PAX6, PCYT2, PDE4B, PDE7A, PDGFB, PDGFRA, PDGFRL, PDZD4, PES1, PHF20, PHF3, PHLDA2, PHLPP1, PI15, PIK3CA, PIK3R1, PKD1, PKM, PLA2G2A, PLK1, PLXNB2, PMS2, PPARG, PRAF2, PRKN, PROM1, PTCH2, PTEN, PTPN12, PTPRJ, PTPRZ1, PURG, PXDN, RAB3D, RAC1, RAD54B, RAF1, RASSF10, RB1, RBBP4, RBBP9, RCAN1, RIOX2, RNF144B, RNF146, ROS1, RPSA, RTKN, S100A16, SDF2, SECISBP2L, SEMA6B, SEPTIN14, SHMT2, SLC2A1, SLC7A3, SPANXB1, SRC, STAG2, STAT3, STK11, SUFU, SYNJ2, TACC1, TACC3, TAX1BP3, TENT5D, TERT, TGFB2, TLR2, TMEM106B, TMEM132A, TMEM14A, TP53, TP53TG5, TRIM8, TTC21B, UBAC1, VEGFA, VEGFC, VHL, VOPP1, VTI1B, WASHC1, WDR11, YEATS4, ZNF320

Column: jib-18-20210031.nxml--Symbol
Caption: **Table 4**  Gene list for glioblastoma by GeneCardsTP53EGFRIDH1MSH2MGMTERBB2MIR21BRCA2PTENPIK3CAMIR221MIR222FGFR1MIR34AMIR296H3-3AMIR137IDH2PPARGMIR326
Genes (13): BRCA2, EGFR, ERBB2, FGFR1, H3-3A, IDH1, IDH2, MGMT, MSH2, PIK3CA, PPARG, PTEN, TP53
